Gene lists read by software from the paper's tables and supplementary files (Rummagene). Names were converted to human gene symbols, whatever the organism studied; row order is not kept.

Genes (216): NUSAP1 H3C3 CLIC3 IFNG UQCRB ZFP36 LEF1 LBH MT1X KPNA2 FGR UBA3 MYLIP ARF6 CITED2 UBE2T PAXX RALY CTSW RPS2 CENPF RB1CC1 GTF3A SMARCA5 SFSWAP PFN1 RNF7 SPON2 BIN2 ANP32B ID2 MBP FCER1G LAMTOR1 EIF5A UQCRFS1 UPP1 IFRD1 TFDP2 EIF3H ADRB2 AUP1 PPDPF NDUFC1 PLEKHJ1 PSMA6 EIF3F DUSP1 MRPS26 MAP3K8 COX17 SELL IER2 PRSS23 RASSF1 ZFAND5 H1-5 MT2A RBM18 HMGN2 ADGRG1 JUNB H1-2 HMGB2 TMEM160 TPR RUNX3 AGK FTH1 DNAJC3 BHLHE40 DEK BTG2 POLR2A TNFRSF1B PRKAR1A ARPC5L PRELID1 CCL3 SNX3 KLF2 CD3E RBM17 SERP1 PLAC8 GYPC KLF10 GUK1 DCXR DDIT4 TMEM167A GMCL1 AP1M1 EIF5 SYNGR2 ATP5F1D KIF2A CD3D CD47 GZMB FCRL6 GADD45GIP1 CLDND1 LMNB1 KLRF1 GLIPR2 FOSB MTCH2 WSB1 PTTG1 HOPX IER5 UBE2F PDIA3 RANBP1 KLF6 GRB2 RAB5IF TSEN15 TOP2A XCL2 RNF126 CCNB2 CYC1 ITM2B BRD2 TBX21 TIMP1 GNLY SMARCB1 CALM1 DUSP23 CCND3 PXN SKA2 ATP6V0C SDF2L1 HNRNPAB PSPC1 ATP6V0E1 TYROBP PET100 CCL4 UNG ZFP36L2 ARF5 MKRN1 MT1F IFITM2 MAP1LC3B SH2D1B FUS MACROH2A1 KDM2A NT5C XBP1 C1orf162 IL2RB FOS MT1E DDIT3 KRT10 EIF4A3 ASPM DUSP2 PLK1 CD160 SQSTM1 HMGN1 VAMP5 MZT2B ANXA11 ADSL AQR CCDC85B ARL6IP4 SPTBN1 PPP1R15A H1-4 NDFIP1 ABHD17A CDC42EP3 NAXE PSMC4 CENPW TMPO GK5 H4C3 PMAIP1 COX5A NFKBIZ GADD45B METTL9 MATK NDUFS5 CD27 NFKBIA S100A10 SMC4 P2RY8 TXNIP SSBP3 LAIR1 FKBP5 ATP5F1B RCSD1 LTB TUBB4B SUMO3 HLA-DRB5 BTG1 P4HB SERTAD1 PRDM2 FAAP20 JUN
Column: 42003_2021_2859_MOESM4_ESM.xlsx-Supplementary_Data_2J-Supplementary_Data_2J_DEGs_in_T-mito_between_postSU_and_preSU_groups; 42003_2021_2859_MOESM4_ESM.xlsx-Supplementary_Data_2J-Unnamed_7
Caption: Supplementary Data 2

Genes (15): GADD45B TUBB4B FOS CITED2 JUN PFN1 NFKBIA FOSB IER2 KLF6 BRD2 DUSP1 IFRD1 ZFP36L2 PPP1R15A
Column: 42003_2021_2859_MOESM11_ESM.xlsx-Figure_2e-f-upregulated
Caption: section. The source data underlying plots shown in figures are provided in Supplementary Data **9**  Supplementary Data 9

Genes (15): CXCR4 GZMB MT1X MT-ND6 MT-ND4L FTH1 MT2A MT1E IRF1 PDE4B MT1G MT-ATP8 GPR183 MT-ND5 ARL4C
Column: 42003_2021_2859_MOESM11_ESM.xlsx-Figure_2e-f-downregulated
Caption: section. The source data underlying plots shown in figures are provided in Supplementary Data **9**  Supplementary Data 9

Genes (99): ANP32B PPM1G PTP4A1 CALM1 ISCU MYLIP ARL6IP4 GRB2 YWHAQ RANBP1 BRD2 ID2 PHF11 PFN1 HMGN1 MARCKSL1 ZFP36L2 MCUB JUNB NT5C IDS MAP1LC3B FAAP20 SRSF7 CDK2AP2 KLF10 CDKN1A TUBA4A PDIA3 PPP3CC VIM PPP1R15A ID3 SRSF3 ACTB TMEM134 DYNLL1 RBM17 TOB1 COX5A PITHD1 CITED2 IER2 TSPAN13 EIF4A3 RNASET2 SERTAD1 GTF3A RHOB RPS2 UQCRFS1 MIDN PCBP2 ARL5A JUND NSD3 PRELID1 SRSF2 FTH1 FOS MAF1 DNAJB1 KLF2 TUBB4B TRIR H2AX ATP5F1D GUK1 RCSD1 ZFAND5 CCDC85B CD47 DDIT3 DPP7 KRT10 ARL4A SERP1 ITM2B C1QBP SNX3 DUSP2 PPP1CC ATP6V0C VCP JUN MBP CD24 TUBA1B CALHM6 BACH2 PGLS NFKBIA GADD45B IFRD1 TSPAN3 PLEKHF2 JTB SYNGR2 CKS2
Column: 42003_2021_2859_MOESM11_ESM.xlsx-Figure_3d-NBC
Caption: section. The source data underlying plots shown in figures are provided in Supplementary Data **9**  Supplementary Data 9

Genes (68): ODC1 UBE2J1 EIF5A R3HDM4 ITM2B COX5A GTF3A UQCRFS1 GADD45B FAAP20 CCDC85B TUBB4B GADD45GIP1 PPP3CC ATP6V0C JUNB CDKN1A FTH1 JUN CCND3 TOB1 RPS2 ID3 MCUB MAP1LC3B PGLS PPP1R15A GUK1 PRELID1 GRB2 LBH CALM1 FOSB NFKBIA SERTAD1 SERP1 MZT2B DUSP2 IER2 PCBP2 RNASET2 SNX3 HMGN1 KRT10 SRSF7 NT5C BRD2 RBM17 CKS2 C1QBP KLF2 IFRD1 RCSD1 FOS ATP5F1D ZFP36L2 DNAJB1 ANXA11 CHCHD10 COTL1 ZFAND5 SYNGR2 RHOB MARCKSL1 PFN1 ANP32B H2AX CD47
Column: 42003_2021_2859_MOESM11_ESM.xlsx-Figure_3d-MBC
Caption: section. The source data underlying plots shown in figures are provided in Supplementary Data **9**  Supplementary Data 9

Genes (111): CYC1 SRSF9 JUNB ARL5A MAP1LC3B ITM2B ATP6V0C TMEM160 ERN1 IRF4 PFN1 CHCHD10 H2AZ2 MYDGF CYBA TXNDC5 MZT2B RCSD1 ANXA11 FTH1 ITM2C DERL3 TMX4 MCUB NDUFAF8 AQP3 RALY CRTAP ODC1 FASTK TPST2 SRRM2 HMGN1 PLEKHF2 GORASP2 RANBP1 GYPC ADA2 FAM174C UBE2G1 SURF1 ZFP36L2 FDX1 DPP7 DDIT4 KLF2 MRPS34 RAB5IF VIM KDELR2 PRELID1 VAMP2 GNB2 METTL26 CHMP4B CHPF VAPA ISCU SRSF4 JAK1 XBP1 EIF2AK4 C1QBP GADD45B PCBP2 ACADVL MRPS26 PDIA3 BRD2 RPS2 UQCRFS1 PPP1CC IDH2 GUK1 ATP5F1D ICAM3 CCDC85B MRPL41 FCMR HYI RBM17 CD47 COX5A SYNGR2 H1-2 SERP1 OXR1 MZT2A PIM2 DNAJC1 PAGR1 NCOR1 CRELD2 EIF5A YPEL3 P4HB TXNDC11 ATOSA JUN NFKBIA UBE2J1 ACBD3 IFNGR2 RCN2 EIF4A3 POLDIP2 KRT10 TOR3A RNASET2 COTL1 UBE2J2
Column: 42003_2021_2859_MOESM11_ESM.xlsx-Figure_3d-PC
Caption: section. The source data underlying plots shown in figures are provided in Supplementary Data **9**  Supplementary Data 9

Genes (99): AZIN1 JUNB HMGN1 PCBP2 KRT10 RPS2 PLEKHJ1 JUN ACAP2 CHLSN NT5C IER2 AFF4 SERP1 POLE4 WTAP ANP32B ODC1 CDKN1A PDIA3 BUD31 ZFAND5 FOS RAC1 KLF6 FOSB NCOR1 GGA2 CNN2 UQCRFS1 SYNGR2 GADD45B BRD2 PPP1R15A NFKBIA UCP2 DUSP2 TUBB2A ARL5A COX5A RNASET2 PDLIM1 ITM2B LSM4 DYNLL1 TUBA1B CALM3 KLF2 PPP3CC P4HB HP1BP3 PGLS HSPA5 COTL1 TRIR ATRAID PFN1 PRPSAP2 SNX3 YBX1 VCP PRELID1 CCNL1 GTF3A EIF5A TSPAN3 CD47 TUBB4B LRRFIP1 LRP10 KRAS SH3BP5 SRSF2 CD79B FCRL2 RGS1 CCDC85B H2AZ1 MCUB CAPN2 H2AX MAP1LC3B PTP4A1 PTPN18 SERTAD1 RHOB ATP5F1D ERAP2 GUK1 CAMK1D DNAJA1 AKIRIN2 ATP6V0C EIF4A3 ANXA11 ZFP36L2 FTH1 VOPP1 GRB2
Column: 42003_2021_2859_MOESM11_ESM.xlsx-Figure_3d-ABC
Caption: section. The source data underlying plots shown in figures are provided in Supplementary Data **9**  Supplementary Data 9

Genes (10): GLI1 STAT1 WT1 STAT3 NFKB1 ABL1 RELA TP53 CEBPB ARNT
Column: 42003_2021_2859_MOESM11_ESM.xlsx-Figure_3g-TF
Caption: section. The source data underlying plots shown in figures are provided in Supplementary Data **9**  Supplementary Data 9

Genes (32): H2AX GADD45G UPP1 JUNB S100A9 CCL3 DDIT3 PIM1 ZFP36 IFNG CDKN1A SQSTM1 PMAIP1 RASSF1 FUS CCL4 KLF2 TBX21 TIMP1 ID2 FOS KDM2A ODC1 DUSP1 JUN S100A10 WTAP TNF BHLHE40 BTG2 NFKBIA NFKBIZ
Column: 42003_2021_2859_MOESM11_ESM.xlsx-Figure_3g-DEGs
Caption: section. The source data underlying plots shown in figures are provided in Supplementary Data **9**  Supplementary Data 9

Genes (110): ZC3H12A CYCS HSP90AB1 DUSP1 CALM3 MBP MAT2A SNX3 SERP1 MAP1LC3B ID2 CD47 WSB1 CCDC85B CD69 MATK C12orf57 NFKBIZ ZFP36L2 KLF2 ARF5 TUBA1B DNAJB1 FTH1 SRSF7 DYNLL1 HMGN1 CKS2 SPON2 SRRM2 TLE4 TUBA4A CALM1 RAB29 JTB ACTB IER3 AMD1 FLOT1 RPS2 PFN1 DEK CDK2AP2 TRIR H2AX NFKBIA BRD2 FOSB SMAP1 ACTG1 IL10RA FCGR3A SERTAD1 RCSD1 MCL1 ZFP36 XBP1 JUND EIF5 VIM IKZF1 PCBP2 POLR2A TSC22D3 SSH2 JUNB NHERF1 IER2 ZFAND5 CITED2 GADD45B TUBA1A YBX1 KHDRBS1 EIF5A DIP2A CALR WASF2 RPS19BP1 SMAP2 RPS6KB2 GUK1 GTF3A IER5 DDIT3 PDIA3 ZEB2 PDCD6 EOMES CCDC69 ATP6V0C LBH ITM2B PIK3IP1 JUN FUS RHOB EIF3F RGS2 DUSP2 RASSF5 LYAR BTG1 COX5A KLF6 IFRD1 FOS TUBB4B PPP1R15A SAT1
Column: 42003_2021_2859_MOESM11_ESM.xlsx-Figure_4d-NK1
Caption: section. The source data underlying plots shown in figures are provided in Supplementary Data **9**  Supplementary Data 9

Genes (124): MYDGF JTB EIF3F PPP3CC DUSP2 ARPC5L SRSF2 EIF4A3 DYNLL1 MATK P4HB PITHD1 ABHD5 CITED2 IER5 SERTAD1 ITM2B RANBP1 SDF2L1 ARF5 RAB5IF NHERF1 KLF6 MRPS34 UCP2 DDIT3 ABHD17A FOS NFKBIA IFRD1 PTGER2 PDIA3 DPP7 PRELID1 TUBB4B SRSF7 CDC42EP3 SNX3 TUBA4A H2AC25 PFN1 TLE4 VCP MRPL41 GUK1 RASSF1 FUS PGLS MAP1LC3B GTF3A CCDC85B IFNG RPS2 WSB1 ANP32B CALM1 TPM4 PYURF UQCRFS1 VIM PPM1G ARL6IP4 NT5C NCOR1 SERP1 MARCKSL1 CCND3 SPON2 ATP6V0C CCL3 EIF5 ACTG1 GADD45B TOB1 MYLIP REX1BD ID2 TRIR GYPC PPP1R15A PDCD6 PYCARD KLF2 IGFBP7 CCL4 TUBA1A ADRB2 TBX21 RBM17 JUNB DNAJB1 VASP IDH2 BRD2 GADD45GIP1 FAAP20 ZFP36L2 TSC22D3 CKS2 EIF5A FOSB JUN FLOT1 CD47 MAF1 FTH1 DUSP1 H2AX ZFAND5 ACTB TMEM160 HMGN1 MBP GRB2 PAXX PRSS23 IER2 XBP1 RHOB MIB2 COX5A PCBP2 ANXA11 PNRC1
Column: 42003_2021_2859_MOESM11_ESM.xlsx-Figure_4d-NK2
Caption: section. The source data underlying plots shown in figures are provided in Supplementary Data **9**  Supplementary Data 9

Genes (158): AMD1 PPM1G TMEM160 TUBA1A RPS2 MCL1 SQSTM1 JTB MAF1 ZYX ARPC5L GUK1 DUSP1 LRRFIP1 B4GALT1 ABHD5 NFKBIA SRSF9 SRSF7 PPP3CC MBP TBX21 STUB1 PDIA3 RAB5IF PIM1 FAM174C NDFIP1 RAC1 ARF5 ITM2B CITED2 ARL5A IER2 P4HB DNAJC1 ZFP36L2 TRIR RANBP1 DNAJA1 FOS DUSP2 AP1S2 MATK MZT2B ZFP36 C1QBP KLF6 CDK17 IDH2 WSB1 EFHD2 ATP5F1D RCN2 FOSB PNPLA2 EIF4A3 HMGN1 RCSD1 METTL9 PTGER2 ZC3H12A BTG1 H2AZ2 SDF2L1 DNAJB1 NSD3 CKS2 PYURF PPP1R15A GRB2 KLF2 SERP1 NDUFAF8 PTP4A1 MYLIP MARCKSL1 COX5A ATP6V0C SNX3 CD47 TUBB4B RHOB BTG2 DDIT3 STK17A PITHD1 H2AX GTF3A FUS VIM MAP1LC3B DEK JUNB CYC1 PCBP2 DPP7 BAG1 NT5C PGLS PRELID1 IER3 NR4A2 ID1 RNF126 ZFAND5 ODC1 JAK1 LYZ LBH ANP32B PRSS23 GNB2 TGFB1 SOCS1 ACAP2 XBP1 ACTB CSRNP1 UBE2S IFNG RASSF1 CCND3 ID2 IER5 SERTAD1 IFRD1 YBX1 IGFBP7 NCOR1 ARL2BP UQCRFS1 PPP2CA FTH1 ACTG1 SMCHD1 NFKBIZ GADD45B TSC22D3 CCDC85B ANXA11 JUN EIF5A GADD45GIP1 MRPL41 S100A9 RBM17 KRT10 TLE4 BRD2 FAAP20 TOB1 TUBA4A CD69 ARL6IP4 POLR2A SRSF2 PFN1
Column: 42003_2021_2859_MOESM11_ESM.xlsx-Figure_4d-NK3
Caption: section. The source data underlying plots shown in figures are provided in Supplementary Data **9**  Supplementary Data 9

Genes (81): GADD45B SUMO3 LIME1 GUK1 EIF4A1 CD320 ID2 EIF5 ARIH2 PRKCH ARPC5L H2AX HMGN1 NFKBIA RPS2 HERPUD1 SPON2 TLE4 LBH SRSF7 PTGDR FTH1 VIM ZFP36L2 CITED2 SRSF2 DUSP1 IER5 JUN WSB1 CKS2 DDIT3 JUNB RBM3 PPP1R15A ARPC4 ALKBH7 ABHD5 IFNG PFN1 POLR2A MAP1LC3B TSC22D3 TUBB4B SARAF LYZ TOB1 KLF6 CCDC85B CALM1 ADRB2 SERTAD1 FUS GYPC TUBA1B CALR IER2 AMD1 NDUFB10 IFRD1 GTF3A TUBA4A TMED2 KHDRBS1 H2AC25 BBLN FOS REX1BD SKAP1 HBA1 PAXX VAMP2 DNAJB1 PYCARD PDCD6 DYNLL1 PPDPF CD99 BRD2 FOSB ACTB
Column: 42003_2021_2859_MOESM11_ESM.xlsx-Figure_4d-NKS
Caption: section. The source data underlying plots shown in figures are provided in Supplementary Data **9**  Supplementary Data 9

Genes (48): FOS POLR2A IER2 CALM1 WSB1 RPS20 ITM2B NDFIP1 CITED2 CCDC85B TUBA1A RPS2 BRD2 TUBA4A JUN FUS TUBB4B HERPUD1 GADD45B DNAJA1 DDIT3 AMD1 SLC2A3 PPP1R15A ZFP36 UBC GRB2 HMGN1 IFRD1 SERP1 SERTAD1 ANP32B JUNB PFN1 NFKBIA GTF3A DYNLL1 LBH KLF6 ID2 SRSF7 ZFP36L2 SRSF2 H2AX FOSB HEXIM1 H3-3B H4C3
Column: 42003_2021_2859_MOESM11_ESM.xlsx-Figure_4d-CD8NA
Caption: section. The source data underlying plots shown in figures are provided in Supplementary Data **9**  Supplementary Data 9

Genes (175): SRSF7 RPS2 GADD45B KHDRBS1 RHOB BTG2 METTL9 ATF3 FUS EIF5A FAM174C CALM1 CCDC85B RCSD1 ZFP36L2 SOCS3 EIF4A3 PFN1 ARF5 ZFAND5 ID1 CDKN1A IFRD1 KLF2 NT5C H2AX KLF6 ACTB ATP5F1D RAB5IF ZC3H12A IER3 SYNGR2 VIM GNLY DUSP1 PYURF MATK RANBP1 DUSP2 HMGN1 ANXA11 NFKBIZ GYPC HOPX DNAJC1 JAK1 COTL1 PGLS TOB1 IER5 MAF1 SOCS1 METTL26 TGFB1 PTGER2 MAP1LC3B GTF3A PPP1R15A CD47 LBH ARL6IP4 SMCHD1 C1QBP ADRB2 DDIT3 TBX21 TNF NDFIP1 MZT2A SNX3 ITM2B ATP6V0C ARPC5L ID2 TLE4 CHCHD10 H3-3B JUNB IFNG HEXIM1 STK17A NDUFAF8 LYZ C12orf75 SERTAD1 IER2 AMD1 TUBA1B RASSF1 PIM1 SRSF3 MBP ACTG1 CKS2 CDC42EP3 FOSB GNB2 RCN2 FTH1 BRD2 GUK1 MRPL41 H2AC25 CITED2 PAXX FAAP20 H2AZ2 FOS JUN CAPN2 LRRFIP1 XBP1 NCOR1 ANP32B PNPLA2 GADD45GIP1 NFKBIA ODC1 TRIR UQCRFS1 UBE2S PRELID1 MYLIP MCL1 MZT2B POLR2A TMEM160 PPP2CA KLRD1 CCL4 FAM53C FCGR3A HERPUD1 KLF10 SERP1 MARCKSL1 PPM1G JTB ARF6 PITHD1 TUBB4B SRSF2 ARL2BP EGR1 GRB2 PDIA3 KRT10 PPP3CC MCUB EFHD2 DYNLL1 NHERF1 EIF4A1 TUBA4A ARL5A P4HB DNAJB1 DNAJA1 IDH2 ABHD5 DPP7 RBM17 CSRNP1 RAC1 ZFP36 COX5A YBX1 PTP4A1 TYROBP TUBB2A TUBA1C WSB1 PCBP2 ZYX
Column: 42003_2021_2859_MOESM11_ESM.xlsx-Figure_4d-CD8TEM
Caption: section. The source data underlying plots shown in figures are provided in Supplementary Data **9**  Supplementary Data 9

Genes (119): KLF2 TUBA1C IER2 ARF5 RANBP1 ACAP2 KLF6 AMD1 ANXA11 YBX1 CCDC85B IDH2 NFKBIA DNAJA1 MATK SRSF7 PAXX ANP32B FAAP20 METTL9 DUSP2 GADD45GIP1 TMEM160 RBM17 H2AX LRRFIP1 IER3 CD47 DUSP1 JTB FTH1 NDFIP1 NHERF1 ITM2B SRSF2 PRELID1 PITHD1 ARL5A ACTB MCUB ZFP36L1 FOSB ABHD5 EIF4A3 MARCKSL1 IER5 RASSF1 EIF5A SERTAD1 RAB5IF CCL4 PPP3CC DDIT3 MBP CKS2 CITED2 ZFP36L2 PTGER2 TLE4 IFNG TRIR RHOB IFRD1 RPS2 JUNB P4HB ATP5F1D HMGN1 COX5A MRPL41 DYNLL1 JUN ZFP36 BTG2 BRD2 CYC1 NT5C XBP1 ARL2BP MZT2A GRB2 ZFAND5 SERP1 GUK1 TUBA4A PCBP2 GTF3A ARL6IP4 PDIA3 FUS PPP1R15A PGLS ATP6V0C FOS WSB1 CALM1 RCSD1 CCND3 VIM ID2 ZC3H12A TBX21 TNF GADD45B LYZ PIM1 PFN1 KRT10 MAP1LC3B PYURF UQCRFS1 ACTG1 POLR2A S100A9 TUBB4B C1QBP MZT2B PPM1G DNAJC1
Column: 42003_2021_2859_MOESM11_ESM.xlsx-Figure_4d-CD8CTL
Caption: section. The source data underlying plots shown in figures are provided in Supplementary Data **9**  Supplementary Data 9

Genes (10): GLI1 ELK1 ATF2 STAT3 STAT6 MYC TP53 RELA NFKB1 RBMX
Column: 42003_2021_2859_MOESM11_ESM.xlsx-Figure_4g-TF
Caption: section. The source data underlying plots shown in figures are provided in Supplementary Data **9**  Supplementary Data 9

Genes (33): ATF3 IER3 FUS NFKBIZ FOS S100A9 ID2 TGFB1 NFKBIA CITED2 JUNB EGR1 SOCS3 KLF2 FOSB MCL1 BTG2 ID1 IFNG SOCS1 DUSP1 H2AX JUN PIM1 NCOR1 JUND CDKN1A DDIT3 RASSF1 CCL4 ZFP36 TNF ODC1
Column: 42003_2021_2859_MOESM11_ESM.xlsx-Figure_4g-DEGs
Caption: section. The source data underlying plots shown in figures are provided in Supplementary Data **9**  Supplementary Data 9

Genes (60): SERP1 CCL4 CXCL8 PRELID1 ATF3 JUN KLF2 ITM2B AP1S2 ZFP36L2 PFN1 ATP5F1D CALM1 FTH1 NFKBIA GADD45B PGLS KLF6 ANP32B RNF130 RPS2 LYZ CHMP1B ZFAND5 PPDPF NICOL1 NFKBIZ CST3 PCBP2 CITED2 TMEM160 ATP6V0C MAP1LC3B JUND IER3 VIM PYCARD UQCRFS1 ACTB MYLIP IL1B SNX3 CCDC85B TSC22D3 COX5A TNF CFD COTL1 CCL4L2 RAB5IF DUSP1 CCL3 CXCL3 FOSB UBE2D1 CXCL2 GUK1 PPP1R15A FOS ID2
Column: 42003_2021_2859_MOESM11_ESM.xlsx-Figure_5c-d-CMC
Caption: section. The source data underlying plots shown in figures are provided in Supplementary Data **9**  Supplementary Data 9

Genes (61): ITM2B WSB1 ZFAND5 CHMP1B SERP1 ID2 PFN1 NEU1 MYLIP KLF4 TNF NFKBIA MAFB TSC22D3 CITED2 JUNB AP1S2 KLF6 ATP6V0C ATP5F1D CCDC85B FOS MAP1LC3B VIM PGLS IER2 JUN PYCARD RPS2 PRELID1 ANP32B FUS UQCRFS1 CST3 CFD RBKS SRSF7 CALM1 CD47 COX5A ZFP36L2 SYNGR2 BRD2 GADD45B IFRD1 RHOB CKS2 AMD1 SERTAD1 CHCHD10 DUSP1 DYNLL1 POLR2A CXCL8 FOSB FTH1 GUK1 RNF130 TUBB4B COTL1 PPP1R15A
Column: 42003_2021_2859_MOESM11_ESM.xlsx-Figure_5c-d-NMC
Caption: section. The source data underlying plots shown in figures are provided in Supplementary Data **9**  Supplementary Data 9

Genes (37): TNF LYZ NFKBIZ MYLIP LIPA TSPO TUBB4B FOSB CKS2 JUN HERPUD1 PPP1R15A VIM PYCARD SRSF7 CXCL8 FOS CCL3 EIF4EBP1 CITED2 CALM1 KLF6 HLA-DQA1 PPDPF CCL4 DNAJB1 GADD45B IER3 WSB1 DUSP1 FKBP1A S100A10 TSC22D3 NFKBIA PPBP ACTB CCL4L2
Column: 42003_2021_2859_MOESM11_ESM.xlsx-Figure_5c-d-IMC
Caption: section. The source data underlying plots shown in figures are provided in Supplementary Data **9**  Supplementary Data 9

Genes (80): SNRNP25 BBLN RUVBL1 RSPH3 DEK SIRT1 MICOS13 RPL36A SSBP4 ERLEC1 JAZF1 AK2 CTSB JUNB DUSP1 JUN NFKBIA CCDC85B INTS6 UBA52 LSM6 PLK2 CEP290 ARRB2 KIF20B ZMIZ2 IER2 ASCC2 CXCL16 PPP1R15A SQSTM1 BAZ2A SEC22C MPST STK4 RBM42 RBM17 RHOF FAM53C DSE CITED2 DPP4 ARHGDIA MYLIP EIF2AK4 CST3 CLEC9A UVRAG IL10RA ASB2 SSU72 FKBP1B SKA2 ING1 ZNF22 UBE2N DNAJB6 LTAP1 KLF6 HSPE1 VTA1 ARF6 NUDT17 MPI NT5C ZFAND5 ATP6V1E1 MZT2B TRERF1 DUSP2 ZNF592 FOS ALG5 RGCC NIP7 PNMA1 SRSF9 NSL1 ZNF706 SNX3
Column: 42003_2021_2859_MOESM11_ESM.xlsx-Figure_5c-d-CDC1
Caption: section. The source data underlying plots shown in figures are provided in Supplementary Data **9**  Supplementary Data 9

Genes (64): CALM1 JUN TSPO COTL1 SERP1 FKBP1A S100A9 KLF6 EIF5 TNF DDIT3 RNF130 UQCRFS1 BRD2 PRELID1 RPS2 DUSP1 ALKBH7 CRTAP ATP6V0C CXCL8 ANP32B JUNB CCND3 PGLS NFKBIA SYNGR2 EIF5A IFRD1 RHOB MYLIP FOS IL1B DNAJA1 MACROH2A1 ID2 COX5A PFN1 PYCARD CST3 PCBP2 IER3 POLR2A PLK2 ACTB ATP5F1D RNASET2 MAFB ITM2B PPDPF ID1 S100A8 ZFP36L2 TSC22D3 VIM PPP1R15A VCAN VSIR SRSF7 AP1S2 ARL6IP4 HMGN1 IER2 GADD45B
Column: 42003_2021_2859_MOESM11_ESM.xlsx-Figure_5c-d-CDC2
Caption: section. The source data underlying plots shown in figures are provided in Supplementary Data **9**  Supplementary Data 9

Genes (81): EIF5 ATP6V0C ODC1 SNX3 CST3 EIF3F PDCD6 ZFAND5 SCT PFN1 CALM1 KLF4 PDIA3 DBNL ACTB LRRC26 TGFB1 MRPS34 C12orf75 RHEX PPM1G TRIR NHERF1 FUT7 DUSP1 ITM2C TASOR CCDC85B FNBP4 FOS TSC22D3 SQSTM1 BRD2 UNC93B1 CALR CHMP1B PGLS EIF5A GLUL ITM2B EIF4A3 C12orf57 COX5A MANF PFKFB2 ANP32B UQCRFS1 RPS2 ZFP36L2 SYNGR2 PCBP2 FOSB PPP1R15A SERP1 MYDGF S100A10 IER2 FAM177A1 WSB1 RGS19 P4HB BBLN SLC1A5 PAXX FTH1 PNPLA2 TUBB4B LIME1 GUK1 VIM RER1 KLF6 DNAJA1 CDK2AP2 ARL6IP4 IFRD1 HMGN1 NAXE JUN JUNB RNF130
Column: 42003_2021_2859_MOESM11_ESM.xlsx-Figure_5c-d-PDC
Caption: section. The source data underlying plots shown in figures are provided in Supplementary Data **9**  Supplementary Data 9

Genes (230): CDC26 MLLT10 ELOVL1 EIF3D COMMD4 CBX6 DYNC1I2 IER3IP1 HLA-DQB1 SLC29A3 TDP2 STRADA UQCRFS1 FBXO21 DGKD PRELID1 PCBP2 POLR2G MT-CO3 PPM1A KMT5B CNOT3 PRDX1 SOS1 SECISBP2 CALM3 TIMCC USP4 ATF7IP2 SNX5 DGUOK ZNHIT3 DDT LARP1 APEX1 EOLA1 PSMF1 TBC1D10C IKBKG FN3KRP SWAP70 AAGAB SLC35B1 SKA2 RTF2 ZSWIM8 FGD3 LRP10 NFRKB MRPL39 ZNG1E MED1 IDI1 GUK1 PPP2CA PSMD8 TMEM230 BOLA2-SMG1P6 ADPGK MOSPD3 INTS6 COLGALT1 SRPRA POLR2J3 TUBB4B SUDS3 MLXIP CCDC186 DHRS4L2 BTG1 BET1 KRI1 NRDC VIM EXOC4 SRSF2 NOP53 LAIR1 GOLGA8B GPALPP1 CC2D1A GRK2 FMC1 AMD1 CNN2 ARFRP1 ZNF32 EIF5 PRKCB APOBEC3C RPAP3 PNP EIF2AK1 PSMD10 RBMX DCTN5 TRMT61B PELP1 RBM12 GNG7 TMED2 MT-CYB SMIM29 LILRB1 MTG1 CXCR3 NDUFB5 TMED9 TNRC18 TMSB10 BPTF CHMP4A CSRNP1 SRSF11 FMNL1 PSMB8 HCFC1 SEL1L3 PTPN2 SRRM2 ZNF195 PTK2B NCF4 TUFM TEX264 TRUB2 TMIGD2 GDI2 HEXIM1 STAMBP TGFB1 TOP2B SLC2A11 NCKAP1L RUVBL2 CHMP4B DAPK2 GUSB PPM1K PNPLA2 SUMO3 QDPR ZFAND1 ANKRD10 EBP DDX39A PARP12 BUD23 TOP1MT ACTR1A EIF5B SAE1 PMPCA SATB1 HNRNPD CIAO2B METTL9 GBP1 IFRD1 CXXC5 ASPSCR1 RFC2 GOLGB1 MCOLN2 PUF60 NSA2 KLF4 MCCC1 INSIG2 NFKBIA PAK1IP1 MKLN1 UBE2F USB1 RBM8A UBL3 PRKDC BAZ1A CRLF3 UBR5 ATRX ZNF451 SH3BP5 PTEN FRMD8 PSPC1 PWP1 NADSYN1 RPA1 CTDNEP1 NECAP2 MFSD1 HLA-DPA1 TM2D3 TACC1 INTS9 NIN ARHGEF1 ITPR1 ALDH9A1 CCAR1 REPS1 AHI1 BZW2 HMGN1 MRPS16 TTC32 CSK ATRAID RPS2 YBX1 PABIR2 PPCDC RETREG2 AGER ABCF1 EIF4EBP1 TNPO3 ACAA1 ZMIZ2 RPS6KA4 SMARCB1 GSPT1 KIAA0930 UQCC2 ADD3 PAPSS1 ITGAE C19orf53 HAX1
Column: 42003_2021_2859_MOESM11_ESM.xlsx-Figure_5c-d-PREDC
Caption: section. The source data underlying plots shown in figures are provided in Supplementary Data **9**  Supplementary Data 9

Genes (9): TP53 RELA STAT6 STAT3 HDAC1 NFKB1 E2F1 ATF2 CEBPB
Column: 42003_2021_2859_MOESM11_ESM.xlsx-Figure_5g-TF
Caption: section. The source data underlying plots shown in figures are provided in Supplementary Data **9**  Supplementary Data 9

Genes (22): FOSB CCL4 JUNB CCL3 TNF DUSP1 KLF2 KLF4 CXCL2 ID2 CCND3 JUN DDIT3 RHOB IL1B NFKBIA NFKBIZ CXCL8 IER3 S100A9 FOS ATF3
Column: 42003_2021_2859_MOESM11_ESM.xlsx-Figure_5g-DEGs
Caption: section. The source data underlying plots shown in figures are provided in Supplementary Data **9**  Supplementary Data 9

Genes (32): IL6 CCL8 IL15 IL13 IL27 IL23A IL18 CCL20 IL7 IL1B CCL5 CCL3L1 IL21 CXCL5 CXCL16 IL16 IL12A CXCL8 CXCL3 PPBP CCL28 CCL3 CXCL1 XCL1 IL10 CCL23 IL4 IL2 CXCL2 CCL2 CCL4 CCL26
Column: 42003_2021_2859_MOESM11_ESM.xlsx-Figure_6c-ligand
Caption: section. The source data underlying plots shown in figures are provided in Supplementary Data **9**  Supplementary Data 9

Genes (49): NGFR IL10RA CCR6 GPR75 CXCR6 SDC1 XCR1 IL36R KCNJ10 CD4 IL7R ACKR2 KCNJ15 IL1R2 CCR10 ACKR4 IL12RB1 IL18R1 CCR8 IL21R GRIN2C IL2RB GRIN2D CD48 CCR4 IL18RAP CD53 KCND1 IL15RA IL2RG CCR2 SDC4 IL27RA IL1R1 IL6ST IL2RA KCNA3 CXCR3 IL13RA1 CCR5 CXCR2 CCR1 CXCR1 CCR3 IL6R IL4R IL1RAP ADRB2 CX3CR1
Column: 42003_2021_2859_MOESM11_ESM.xlsx-Figure_6c-receptor
Caption: section. The source data underlying plots shown in figures are provided in Supplementary Data **9**  Supplementary Data 9

Genes (8): EFNA3 IFNG EFNB1 TNF S100A9 EFNB2 S100A8 EFNA1
Column: 42003_2021_2859_MOESM11_ESM.xlsx-Figure_6d-ligand
Caption: section. The source data underlying plots shown in figures are provided in Supplementary Data **9**  Supplementary Data 9

Genes (6): IFNGR2 TNFRSF1B EPHB3 TLR4 EPHB6 LTBR
Column: 42003_2021_2859_MOESM11_ESM.xlsx-Figure_6d-receptor
Caption: section. The source data underlying plots shown in figures are provided in Supplementary Data **9**  Supplementary Data 9

Genes (214): DENND4C FKBP1B PUF60 TKT ASB2 BDP1 DCAF5 APEX1 ARRB2 CASC3 ATP6V1E1 CST3 NT5DC1 TMEM179B LTAP1 SRSF9 SNRNP25 CAP1 SSBP4 CCT5 ASCC2 TXNL1 PMM1 ING1 RBM42 INCENP ETF1 ECSIT SKA2 SWAP70 DDHD1 UBA52 NFE2L2 VPS53 BBLN HCK PSMB10 SFXN3 SNX3 SAMHD1 IFT20 CAPNS1 ATP6V1C1 VTA1 SNW1 SERPINB8 GNAI2 INTS6 DUSP2 RPL36A CLEC9A GTF3C6 DAD1 MICOS13 DPYSL2 ANXA1 ARHGDIA TUBA1B NSL1 SMC1A ARL6IP5 SSU72 RAB11A ANXA4 PLXNB2 CEP290 SLC38A1 ANXA2 FOS MYO18A AP3B1 COPB1 WDR7 FKBP5 CCDC88A CASP8 NAGK SDF2 ANKRD13C NIP7 RBM39 COPB2 TAF15 TRA2A UVRAG WDFY4 MT-ATP8 ARHGAP21 ATG16L1 ZNF22 RHOF MYL6B UTP14A KAT6A MTREX NUP160 ANXA6 SNX14 SQSTM1 PREX1 PSMB7 CHD1 YBEY GMFG IL10RA ELP2 BCLAF1 ALG5 RUVBL1 HSPE1 ELF2 SMIM7 SELL BAZ2A SEC22C MADD MGST1 SIRT1 HDAC8 LSM6 UBE2N VAPA ARHGAP5 PRDX4 CCNT2 GTF2B ZNF592 TRIM21 LCP1 RSPH3 RPAP3 CLK1 SUPT4H1 DPP4 CITED2 DSE THRAP3 HNRNPC CXCL16 RBM33 WDR41 RBM17 STK4 AK2 MPI HIKESHI HNRNPA2B1 AP2B1 ARF6 DEK PHPT1 CD59 EIF2AK4 CTSB NUDT17 TGOLN2 ATP2B4 ZMIZ2 MT-ND3 JAZF1 CCDC85B PRKAR1A JUN MTDH MAGED2 PSMD7 PNMA1 FNBP1 TAX1BP1 AKAP11 CTSC S100A6 C1orf50 MPST ZFAND5 CHTOP THBD MTPN GHITM MT-ND1 ASH1L OXCT1 KIF20B PPP1R15A LRPAP1 PLK2 NFKBIA TRERF1 DNAJB6 ERAP1 CCT2 RGCC ERLEC1 TUBGCP2 DUSP1 TST CCDC14 UBE4A DDOST KLF6 SF3B2 GLIPR1 ZNF706 SLTM MZT2B NT5C MYLIP FAM53C EED IER2 SAFB2 PTGES3 SYNE3 JUNB
Column: 42003_2021_2859_MOESM8_ESM.xlsx-Supplementary_Data_6A-Supplementary_Data_6A_DEGs_in_cDC1_between_postSU_and_preSU_groups; 42003_2021_2859_MOESM8_ESM.xlsx-Supplementary_Data_6A-Unnamed_7
Caption: (P value <0.05, |Log2FC| <0.25). The detailed DEGs dataset was provided in Supplementary Data 1–**6**  Supplementary Data 6

Genes (73): AP1S2 ANP32B DNAJA1 JUN MAFB CRTAP MT-ND3 DDIT3 ATP5F1D CALM1 EIF5 TSC22D3 PYCARD MT1X PCBP2 ACTB ATP6V0C COTL1 PLK2 VIM MT-ND4L SERP1 MT1E IFRD1 PPDPF ARL6IP4 RPS2 S100A8 NFKBIA ALKBH7 SYNGR2 IFITM1 MYLIP PPP1R15A TNF CXCL8 RNASET2 IER2 IER3 BRD2 GADD45B SRSF7 JUNB FKBP1A EIF5A IL1B DUSP1 MACROH2A1 MT1G VSIR COX5A ID1 PGLS VCAN FOS ITM2B ARL4C HMGN1 CST7 ID2 PFN1 S100A9 CST3 POLR2A TSPO RHOB UQCRFS1 CCND3 KLF6 PRELID1 RNF130 ZFP36L2 MT2A
Column: 42003_2021_2859_MOESM8_ESM.xlsx-Supplementary_Data_6B-Supplementary_Data_6B_DEGs_in_cDC2_between_postSU_and_preSU_groups; 42003_2021_2859_MOESM8_ESM.xlsx-Supplementary_Data_6B-Unnamed_7
Caption: (P value <0.05, |Log2FC| <0.25). The detailed DEGs dataset was provided in Supplementary Data 1–**6**  Supplementary Data 6

Genes (118): FNBP4 SRSF10 FTH1 SCT PNPLA2 MT2A CDKN1A TCL1A PPM1G LIME1 IRF4 DBNL ANP32B ARL6IP4 FUT7 RHEX TASOR H2AJ PGLS USP15 NAXE CALM1 HYOU1 JUNB HMGN1 KLF6 RNF130 PPP1R15A MANF P4HB COX5A FAM177A1 ABCD4 C12orf75 MT1X CCNT1 EIF3F MT-ATP8 PDIA3 SREK1 CALR UNC93B1 MYDGF RGS19 S100A10 CHMP1B PDE4B ZFAND5 RER1 IL16 NDUFB2 CRYM PFN1 SERTAD3 CSF2RB LRRC26 ITM2C SLC25A3 ZRANB2 TGFB1 POLD4 ATP6V0C RPS2 SYNGR2 MT-ND4L CCDC85B BBLN ODC1 WSB1 CDK2AP2 NHERF1 KLF4 THEMIS2 DNAJA1 CST3 ACTB FOSB EIF5 EIF5A TPP2 GLUL TRIR OGA LONP2 PDCD6 SUPT4H1 PFKFB2 IER2 WDR48 TUBB4B SERP1 SQSTM1 ARL4C DUSP1 PRDX3 VIM DUSP5 ATF7IP GPR183 TSC22D3 PAXX EIF4A3 ITM2B JUN FOS PHACTR1 SNX3 C12orf57 BRD2 SLC1A5 ZFP36L2 GUK1 IFRD1 MAP1A MRPS34 UQCRFS1 PCBP2 TMEM14C
Column: 42003_2021_2859_MOESM8_ESM.xlsx-Supplementary_Data_6C-Supplementary_Data_6C_DEGs_in_pDC_between_postSU_and_preSU_groups; 42003_2021_2859_MOESM8_ESM.xlsx-Supplementary_Data_6C-Unnamed_7
Caption: (P value <0.05, |Log2FC| <0.25). The detailed DEGs dataset was provided in Supplementary Data 1–**6**  Supplementary Data 6

Genes (267): NSA2 MT-CO3 CNN2 PRDX1 CHP1 SAE1 HLA-DPA1 RFC2 MFSD1 USB1 LILRB1 PTEN UBR5 RPAP3 NOP53 NCF4 KMT5B FN3KRP ELOVL1 KIAA0930 CTDSPL2 C19orf53 GNG7 DDX39A STX5 UQCRFS1 GUSB GRK2 GBP1 GSPT1 PTK2B PRKDC TMED2 FBXO21 SMIM29 ZMIZ2 NRDC RBM12 TMEM230 ALDH9A1 CALM3 PCBP2 BET1 AHI1 ZNF32 FMNL1 RABIF SUMO3 AMD1 MT2A NFRKB GOLGB1 SRPRA USP4 TMIGD2 TMSB10 EIF5 ZSWIM8 SEL1L3 PELP1 GDI2 DUSP6 NADSYN1 RBM8A NME1 UQCC2 UBE2F NCKAP1L ACAA1 STRADA ZNHIT3 SATB1 INTS9 CNOT6L DGKD CXXC5 MTG1 CCDC186 SECISBP2 CTDNEP1 PSMD10 RPS6KA4 DAPK2 LARP1 PNP LAIR1 HCFC1 DHRS4L2 GOLGA8B METTL9 GPALPP1 CC2D1A MOSPD3 ARFRP1 RPS2 YBX1 TMED9 MCOLN2 SNX5 ACSL4 PTPN2 TAOK1 STAMBP AAGAB PARP12 ABHD14B SLC35B1 SH3BP5 INTS6 IER3IP1 BUD23 RIN3 BZW2 BOLA2-SMG1P6 SLC29A3 HLA-DQB1 TRUB2 TUBB4B PNPLA2 SRSF2 EBP ABCF1 QDPR SMARCB1 NECAP2 GUK1 RPA1 USP3 COMMD4 ZFAND1 APEX1 TNRC18 ITGAE LZIC ZNG1E AGER CIAO2B FTL NIN PSMF1 SRSF11 CXCR3 SLC7A5 BAZ1A LRP10 POLR2J3 ITPR1 PRMT2IP RTF2 TDP2 WBP1 CHMP4A COLGALT1 IDI1 CDC26 SOS1 DCTN5 DGUOK PRKCB PPM1K EXOC4 DYNC1I2 IKBKG MED1 SRRM2 FRMD8 KLF4 TUFM DDT TRMT61B CCAR1 SLC2A11 HAX1 HNRNPD TOP1MT ATF7IP2 RAB11B ANKRD10 ACTR1A PSMD8 EIF3D CRLF3 TTC32 LBR IFRD1 MLXIP TIMCC TOP2B TPST2 RBMX RCOR3 ZNF451 NFKBIA ADPGK FGD3 EOLA1 ATP5MG RPS4Y1 TM2D3 MKLN1 ARHGEF1 CSK MRPS16 PAPSS1 SUDS3 HMGN1 TNPO3 RUVBL2 RETREG2 PAK1IP1 PABIR2 REPS1 PPP2CA PUF60 VIM CNOT3 NRIP1 MT-CYB MRPL39 TBC1D10C ASPSCR1 SWAP70 SKA2 PRELID1 INSIG2 TRIAP1 BTG1 APOBEC3C POLR2G ZNF195 CTNNA1 MCCC1 TRERF1 PWP1 HEXIM1 CHRAC1 ATRAID TGFB1 NDUFB5 SLC25A40 GZMH PPCDC BPTF KRI1 NECAP1 ADD3 KIDINS220 SRPK1 PSMB8 EIF4EBP1 PMPCA COG5 TEX264 EIF2AK1 CSRNP1 UBL3 EIF5B PPM1A TACC1 CHMP4B FMC1 CBX6 MLLT10 ATRX NOLC1 PSPC1 NSMCE1
Column: 42003_2021_2859_MOESM8_ESM.xlsx-Supplementary_Data_6D-Supplementary_Data_6D_DEGs_in_pre-DC_between_postSU_and_preSU_groups; 42003_2021_2859_MOESM8_ESM.xlsx-Supplementary_Data_6D-Unnamed_7
Caption: (P value <0.05, |Log2FC| <0.25). The detailed DEGs dataset was provided in Supplementary Data 1–**6**  Supplementary Data 6

Paper: PMC8617259 (part 2 of 2)
